Paper: PMC7898445
Gene lists read by software from the paper's tables and supplementary files (Rummagene). Names were converted to human gene symbols, whatever the organism studied; row order is not kept.

Column: 13567_2020_887_MOESM7_ESM.docx-0-Protein
Caption: 13 Proteins suspected to interact with Eno
Genes (12): G3BP1, HSP90AB1, HSPD1, MYO1C, PGAM1, PHB1, PROK2, PTBP1, RPL11, RPS5, RPSA, TPM4
